Gene lists read by software from the paper's tables and supplementary files (Rummagene). Names were converted to human gene symbols, whatever the organism studied; row order is not kept.

Genes (30): SLC22A6, CLDN7, GGT1, TJP1, SLC47A1, GAPDH, CLDN2, SLC15A2, SLC22A4, ABCB1, SLC22A2, ANPEP, SLC47A2, ABCG2, ALPL, VIL1, ABCC4, SLC22A7, CLDN11, SLC22A8, OCLN, SLC22A12, SLC22A9, HK1, SLCO4C1, CLDN10, SLC22A5, SLC22A1, ABCC2, SLC15A1
Column: pharmaceuticals-14-00908.nxml--Gene
Caption: (Applied Biosystems, Foster City, USA). The utilized primers are shown in Table 3 and **Table 4**  List of primers used for qPCR (Homo sapiens)ABCB1ABCC2ABCC4ABCG2ALPLANPEPCLDN10CLDN11CLDN2CLDN7GAPDHGGT1HK1OCLNSLC15A1SLC15A2SLC22A1SLC22A12SLC22A2SLC22A4SLC22A5SLC22A6SLC22A7SLC22A8SLC22A9SLC47A1SLC47A2SLCO4C1TJP1VIL1

Paper: PMC8464824
